Paper: PMC7923322
Source: Rummagene, which extracts columns of genes from supplementary tables. Genes are given as human symbols even where the study used another organism, and not in the table's order.

Column: 13046_2021_1878_MOESM2_ESM.xlsx-Sheet1-Gene_Symbol
Caption: cell lines (Fig. S4a - c). Differential expression genes of tissues were shown in **supplementary material**  Additional file 2. List of differential expression genes
Genes (346): IPO5, MS4A7, PPFIA1, SLC7A6OS, CFAP251, ELOA, LTB, VCAN, NCKAP1L, TAF11, LAPTM5, THEM5, TGFB1I1, PAK1IP1, FBXO34, TFG, UBE2H, CLIC4, SH3GLB2, TLR10, SMIM7, HILPDA, B4GALT1, SCAMP1, ATXN7, PAOX, PTPRZ1, DDIT4, USP34, CNOT6L, SPIDR, IKZF1, FLII, PSMC1, ZRANB2, ZKSCAN1, ENOPH1, OLFM2, USP42, TNKS2, GPX8, KATNAL2, GPR84, PARP8, ZNF202, MEIS1, RAD9B, SINHCAF, ALOX5, IGFBPL1, DNTTIP2, SPEN, CLEC1A, PEX3, CCDC97, KARS1, CFLAR, RBM47, RNF24, GATC, CARD8, BCAP29, GPRIN3, TFE3, RBBP4, ZNF304, RPP30, HRG, FCRL5, RAB3IP, MTSS2, RBM33, PDE4B, SLC5A3, ACLY, SSH2, CDKN3, UBR5, ANKH, ARL5B, WDR11, ERVK3-1, AGO1, CDK12, RSPRY1, CD47, RGS1, DFFA, MAGI1, RC3H2, CCDC117, HSF2, RNF169, NEXN, TNFSF13B, THUMPD1, PRMT9, ABCC1, GNB4, CMTM6, ATF7IP, C1orf54, CEP43, ZFP36L1, KCTD15, SYNC, DCAF8, DIP2A, MERTK, ZNF117, SRSF4, ZBTB1, LRRC57, WDR41, AKAP19, STK17B, IL21R, ABCG1, CCND3, TMEM138, PDIA3, RBMS1, RNF168, SGPL1, ITSN1, GTPBP8, CD96, ZNF396, IL16, TMTC1, TMCC1, GLIPR1, SUPT16H, SPDL1, RAP2B, CEP78, NHLRC2, LGALS4, ALG8, PPP1R12A, PLEKHF2, MBD3, SLC25A29, PIP5K1A, EIF3E, ZNF639, TMX3, SGPP1, APC, FKBP15, ANKRD44, NPM3, NCOA6, CLOCK, INPP5E, VCAM1, SLC8A1, EFCAB6, RAB21, RUNX1T1, DEGS1, ZMYND8, ESYT2, KDM5A, SYNE2, MPHOSPH8, EPB41L5, SPTLC1, DCAF5, HCCS, CASP1, SEC14L1, FAAP20, GLCCI1, DRAM1, OAS2, NR2C1, USO1, ASPH, RANBP1, AGPAT3, PLEKHA1, CCDC18, PPFIBP1, ZBTB44, FAM185A, DUSP16, DCTN5, NUP35, BMAL2, USP7, SNED1, ACRV1, NSUN6, ZFAND2A, POMT1, IL27RA, SLC30A7, TRADD, SLC44A1, CRIPT, GUSB, CD86, HADH, RAD51D, INTS5, TPST2, WIPF1, ZXDC, PLSCR1, POLR2H, CALD1, SAMHD1, CRCT1, NAP1L5, CASP4, IL18BP, ZNF764, SULT1A1, MGAT4A, ATP6AP1, YPEL1, FLOT1, CREBZF, RBPMS, C21orf91, ZIC2, CWC15, PCDH18, COG3, PPP6C, GLG1, HECTD4, NXF1, NKAPD1, MMEL1, MAPKAP1, SUPT4H1, PITPNM2, NCK1, NFATC2IP, IFFO2, OSBPL1A, DCLRE1C, WNK1, SUOX, APOL6, AKAP8L, SP140L, UHRF1, PTPN2, REEP3, RHOQ, DPY19L4, ITPRIPL2, CYP2S1, CDH3, SNAPC3, GART, CHI3L1, PHF20L1, EZR, COL5A1, SLC25A37, SMAD5, PPP1R15B, CBFB, DHX40, MORF4L1, SNAPC5, ENTPD4, GPR137B, BMP7, PKM, BSDC1, FCGR2A, CYP4A11, KCNMB1, NECTIN2, USP47, FBN1, CTBP1, MELTF, DOCK5, COMMD3, LMF1, KIAA0930, APBB2, DIS3L2, H2AC6, SUPT20H, FNBP1, OGG1, LCP2, ZNF224, MCM9, ISCA2, MAP4K4, NXPE3, MED1, CHAMP1, SERPINB1, PPAT, GEMIN6, PATL1, FBXO41, DCAF6, NUP50, KIF21B, RNF114, TMEM161B, HLA-DQB2, GPHRB, SEC22C, EEF1D, PRRC2C, SKIL, ARL4C, HEMK2, TRAF3IP2, AFF1, FYB1, RABEP1, MIB1, MUC15, ICE2, POLH, GIMAP4, SUDS3, ZNF24, PDS5A, RARRES1, NUP153, SRSF11, TRIM45, MCM8, GLRX3, CCDC17, POLR1F, CYSLTR1, SLC25A36, DNM1L, ANAPC5, TMPO, VPS54, ZDHHC21
